Paper: PMC7798022
Source: Rummagene, which extracts columns of genes from supplementary tables. Genes are given as human symbols even where the study used another organism, and not in the table's order.

Column: Supplementary_Data3.xlsx-SFuniCoxResult_Sig-Table_SII_Each_splicing_gene_as_an_independent_prognostic_factor_analyzed_by_Kaplan-Meier_survival_analysis
Caption: of the significant survival-associated AS events (n=241) and SFs was plotted using Cytoscape (n=25) (**Table SII**)  Supporting Data
Genes (26): CELF6, DDX17, EEF1A1, FAM50B, HNRNPC, HNRNPL, HSPA5, HSPB1, ID1, ILF2, INTS7, LSM2, LSM6, MYEF2, NOSIP, PQBP1, PRMT5, PRPF39, PTBP2, RBMX, SEC31B, SNRNP40, SNRPB, SRSF11, TIA1, TIAL1
